Paper: PMC10707101
Gene lists read by software from the paper's tables and supplementary files (Rummagene). Names were converted to human gene symbols, whatever the organism studied; row order is not kept.

Column: ijms-24-17027.nxml--PARK
Caption: known to be involved in the mitochondrial quality control system and, in particular, mitophagy (**Table 1**)  Mitochondrial-function-related familial PD genesSNCAPRKNPINK1DJ-1FBXO7CHCHD2VPS13C
Genes (7): CHCHD2, FBXO7, PARK7, PINK1, PRKN, SNCA, VPS13C
